Paper: PMC8241098
Gene lists read by software from the paper's tables and supplementary files (Rummagene). Names were converted to human gene symbols, whatever the organism studied; row order is not kept.

Column: IDRD_24_1357148.nxml--Formula
Caption: alginate and HPMC. So they were selected for the further trials. As shown in **Table 2**  Experimental runs, independent variables and measured responses of the full factorial experimental design of agomelatine-loaded SLNs in situ gelsG1G2G3G4G5G6G7G8G9G10G11G12
Genes (7): BAG6 CLIC1 C6orf47 GPANK1 PRB3 MSH5 WHR1
